Gene lists read by software from the paper's tables and supplementary files (Rummagene). Names were converted to human gene symbols, whatever the organism studied; row order is not kept.

Genes (840): A2M, ABCB9, ABI1, ABL1, ACOD1, ACTB, ACTG1, ACTR2, ACTR3, ADA, ADAM17, ADAM8, ADAR, ADARB1, ADCY1, ADCY2, ADCY3, ADCY4, ADCY5, ADCY6, ADCY7, ADCY8, ADCY9, AGER, AGO1, AGO2, AGO3, AGO4, AICDA, AIF1, AIM2, AKIRIN2, AKT1, AKT1S1, ALOX15, APOA4, APOBEC3B, APOBEC3C, APOBEC3D, APOBEC3F, APOBEC3G, APOL1, APP, AQP4, ARPC1A, ARPC2, ARPC3, ARPC4, ARPC5, ARRB2, ART1, ATF1, ATF2, ATG12, ATG5, ATG9A, ATRIP, AXL, AZGP1, B2M, BAD, BAIAP2, BATF, BCL10, BCL2, BCL2L1, BCL3, BCL6, BIRC2, BIRC3, BPIFA1, BRK1, BST2, BTC, BTK, BTN3A2, BTN3A3, C1QA, C1QB, C1QBP, C1QC, C1R, C1RL, C1S, C2, C3, C4BPA, C4BPB, C5, C6, C7, C8A, C8B, C8G, C9, CACTIN, CADM1, CALCOCO2, CALM1, CAMK2A, CAMK2B, CAMK2D, CAMK2G, CAMK4, CAPZA1, CAPZA2, CARD11, CARD9, CASP1, CASP10, CASP8, CASP9, CCL19, CCL2, CCL5, CCR2, CCR6, CD14, CD180, CD19, CD1D, CD209, CD226, CD247, CD27, CD28, CD300LB, CD36, CD3G, CD4, CD40, CD40LG, CD44, CD46, CD55, CD59, CD74, CD80, CD86, CD8A, CDC37, CDC42, CDK1, CDKN1A, CDKN1B, CEBPG, CFB, CFD, CFH, CFHR5, CFI, CFL1, CFP, CGAS, CHID1, CHUK, CIITA, CITED1, CLC, CLCF1, CLEC10A, CLEC4A, CLEC4C, CLEC4D, CLEC4M, CLEC5A, CLEC7A, CLU, CNPY3, COLEC12, CORO1A, CR1, CR2, CRCP, CREB1, CREBBP, CRISP3, CRK, CRP, CRTAM, CSF1, CSF1R, CTNNB1, CTSB, CTSC, CTSH, CTSK, CTSL, CTSS, CXCL13, CXCL16, CYBA, CYBB, CYFIP2, CYLD, CYP27B1, DAB2IP, DAPK1, DAPK3, DDOST, DDX3X, DDX41, DDX60, DEFA4, DEFA5, DEFA6, DEFB1, DEFB118, DEFB127, DHX36, DHX58, DHX9, DLG1, DMBT1, DNAJA3, DNLZ, DOCK1, DTX4, DUSP10, DUSP3, DUSP4, DUSP6, DUSP7, EBI3, ECSIT, EGF, EGFR, EGR1, EIF2AK2, ELK1, ELMO1, ELMO2, EP300, EPRS1, ERAP1, ERBB2, ERBB3, ERBB4, ERCC1, EREG, EXO1, EXOSC3, EXOSC6, F12, F2RL1, FADD, FAS, FCER1A, FCER1G, FCER2, FCGR1A, FCGR2A, FCN1, FCN2, FCN3, FGF1, FGF10, FGF17, FGF18, FGF19, FGF2, FGF20, FGF22, FGF23, FGF3, FGF4, FGF5, FGF6, FGF7, FGF8, FGF9, FGFR1, FGFR2, FGFR3, FGFR4, FGR, FOS, FOXJ1, FOXO1, FOXO3, FOXO4, FOXP3, FRS2, FYN, GAB1, GAB2, GAPDH, GATA3, GBP1, GBP2, GBP5, GCH1, GCNT3, GNL1, GPER1, GRAP2, GRB2, GRK2, GSK3A, GSK3B, GZMM, HBEGF, HCK, HERC5, HFE, HLA-A, HLA-B, HLA-C, HLA-DMA, HLA-DPA1, HLA-DPB1, HLA-DQA1, HLA-DQB1, HLA-DQB2, HLA-DRA, HLA-DRB4, HLA-E, HLA-F, HLA-G, HLX, HMGB1, HPX, HRAS, HSP90AA1, HSP90AB1, HSP90B1, HSPD1, ICAM1, IFI16, IFI27, IFI35, IFI6, IFIH1, IFIT1, IFIT2, IFIT3, IFIT5, IFITM1, IFITM2, IFITM3, IFNA1, IFNA10, IFNA14, IFNA16, IFNA17, IFNA2, IFNA21, IFNA4, IFNA5, IFNA6, IFNA7, IFNA8, IFNAR1, IFNAR2, IFNB1, IFNG, IFNGR1, IFNGR2, IFNK, IKBKB, IKBKE, IKBKG, IL10, IL12A, IL12B, IL12RB1, IL18, IL18BP, IL18R1, IL1B, IL2, IL20RB, IL21, IL23A, IL23R, IL27, IL27RA, IL33, IL33R, IL34, IL4, IL4R, IL6ST, IL7R, INPP5D, INS, IP6K2, IRAK1, IRAK2, IRAK3, IRAK4, IRF1, IRF2, IRF3, IRF4, IRF5, IRF6, IRF7, IRF8, IRF9, IRGM, IRS1, IRS2, ISG15, ISG20, ITCH, ITGAM, ITGB2, ITK, ITPR1, ITPR2, ITPR3, JAK1, JAK2, JAK3, JAM3, JUN, KIR2DL3, KIR2DS1, KIR2DS3, KIR2DS4, KIR2DS5, KIT, KITLG, KL, KLB, KLHL6, KLRD1, KLRG1, KRAS, KRT1, KYNU, LAG3, LAT, LAT2, LBP, LCK, LCN2, LCP2, LEF1, LGALS3, LGMN, LGR4, LIG4, LILRA5, LILRB1, LIMK1, LRRC32, LRRFIP1, LSM14A, LTA, LTF, LY86, LY9, LY96, LYN, LYST, LZTS1, MALT1, MAP2K1, MAP2K2, MAP2K4, MAP2K6, MAP2K7, MAP3K1, MAP3K5, MAP3K7, MAP4K2, MAPK1, MAPK10, MAPK11, MAPK14, MAPK3, MAPK7, MAPK8, MAPK9, MAPKAP1, MAPKAPK2, MAPKAPK3, MARCO, MASP1, MASP2, MAVS, MBL2, MDM2, MED1, MEF2A, MEF2C, MEFV, MICA, MICB, MIF, MLH1, MLST8, MOV10, MR1, MRE11, MS4A2, MSH2, MSH6, MSRB1, MST1R, MT2A, MTOR, MX1, MX2, MYD88, MYH2, MYO10, MYO1C, MYO1F, NBN, NCAM1, NCF2, NCK1, NCKAP1, NCKIPSD, NCR1, NCR2, NCR3, NDFIP1, NECTIN2, NEDD4, NFATC1, NFATC2, NFATC3, NFKB1, NFKB2, NFKBIA, NFKBIB, NLRC4, NLRC5, NLRP1, NLRP10, NLRP3, NLRP4, NLRX1, NOD1, NOD2, NOS2, NR1H2, NR1H3, NR4A1, NRAS, NRG1, NRG2, NRG4, NRROS, NUB1, OAS1, OAS2, OAS3, OASL, OTUD5, OTULIN, P2RX7, PAK1, PAK2, PANX1, PARP9, PAXIP1, PCBP2, PDE1A, PDE1B, PDE1C, PDGFA, PDGFB, PDGFRA, PDGFRB, PDPK1, PELI1, PELI2, PGLYRP1, PGLYRP2, PGLYRP3, PGLYRP4, PHLPP1, PHLPP2, PIAS1, PIK3AP1, PIK3C3, PIK3CA, PIK3CB, PIK3CD, PIK3CG, PIK3R1, PIK3R2, PIK3R4, PIN1, PLA2G6, PLCG1, PLCG2, PLD2, PLPP4, PLSCR1, PML, POLR1C, POLR1D, POLR2E, POLR2F, POLR2H, POLR2K, POLR2L, POLR3A, POLR3B, POLR3D, POLR3E, POLR3F, POLR3G, POLR3H, POLR3K, POU2F2, PPARG, PPP2R5D, PPP3CA, PPP3CB, PPP3R1, PRDX1, PRKACA, PRKACB, PRKACG, PRKAR1A, PRKAR1B, PRKAR2A, PRKAR2B, PRKCA, PRKCD, PRKCE, PRKCG, PRKCQ, PRKCSH, PRKCZ, PRKD1, PRKDC, PROS1, PRSS2, PSMB8, PSTPIP1, PTAFR, PTEN, PTK2, PTPN1, PTPN11, PTPN2, PTPN22, PTPN6, PTPRC, PVR, PYCARD, PYDC1, RAB27A, RAC1, RAET1E, RAF1, RAG1, RASGRP1, RC3H1, REG3G, RELA, RELB, RFTN1, RICTOR, RIGI, RIPK1, RIPK2, RIPK3, RNASE7, RNASEL, RNF125, RNF135, RNF168, RNF8, RORC, RPS19, RPS27A, RPS6KA1, RPS6KA2, RPS6KA3, RPS6KA5, RPS6KB2, RSAD2, S100A12, S100A14, S100A7, S100A8, S100A9, S100B, SAMHD1, SAMSN1, SARM1, SASH3, SEC61A1, SEMA4A, SERPING1, SFTPD, SH2D1A, SH2D1B, SHC1, SIGLEC15, SIKE1, SIN3A, SIRPB1, SIRT1, SLA2, SLAMF7, SLC11A1, SLC26A6, SLC30A8, SNCA, SOCS1, SOCS3, SOCS5, SOS1, SP100, SPN, SRC, SRPK1, SRPK2, SSC5D, STAR, STAT1, STAT2, STAT5A, STAT5B, STAT6, STING1, SUGT1, SUMO1, SUPT6H, SWAP70, SYK, SYNCRIP, TAB1, TAB2, TAB3, TANK, TAP1, TAP2, TAX1BP1, TBK1, TBKBP1, TBX21, TEC, TGFB1, THEM4, THOC1, TICAM1, TIPE2, TIRAP, TKFC, TLR1, TLR10, TLR2, TLR3, TLR4, TLR5, TLR6, TLR7, TLR8, TLR9, TNF, TNFAIP3, TNFRSF11A, TNFRSF13C, TNFSF13, TNFSF13B, TNFSF4, TNIP1, TNIP2, TNIP3, TNRC6A, TNRC6B, TNRC6C, TOLLIP, TRAF2, TRAF3, TRAF6, TRAFD1, TRAT1, TREM1, TREM2, TREML1, TREX1, TRIB3, TRIM21, TRIM25, TRIM27, TRIM32, TRIM5, TRIM56, TRPM4, TSC2, TUBB, TUBB4B, TXK, TXN, TYK2, TYRO3, TYROBP, UBA52, UBB, UBC, UBE2D1, UBE2D2, UBE2D3, UBE2L6, UBE2N, UBE2V2, ULBP1, ULBP2, ULBP3, UNC13D, UNC93B1, USP18, VAV1, VAV2, VAV3, VCAM1, VEGFA, VNN1, VSIG4, WAS, WASF2, WASL, WIPF1, WIPF2, WIPF3, WNT5A, XAF1, XCL1, XIAP, XRCC4, XRCC5, XRCC6, YES1, YWHAB, ZAP70, ZBP1, ZBTB1, ZC3HAV1
Column: 12920_2017_243_MOESM1_ESM.xlsx-TableS1_Innate_Adaptive_Genes-Gene_Symbol; 12920_2017_243_MOESM1_ESM.xlsx-TableS1_Innate_Adaptive_Genes-Unnamed_34

Genes (45): ADAM17, APP, CFD, CITED1, CRK, CXCL16, DLG1, DUSP6, EGFR, FCER1G, HERC5, HLA-A, HLA-DMA, IFIT3, IFIT5, IKBKE, JAK2, LGALS3, LIG4, LILRB1, MAP3K7, MAVS, MDM2, MEF2C, MICB, MSH2, MX1, MX2, OAS2, PAXIP1, PRKAR1A, RAB27A, S100A8, S100A9, SOCS5, SUPT6H, SYK, TBX21, TICAM1, TLR4, TNFSF4, TYROBP, VAV3, XRCC5, ZBTB1
Column: 12920_2017_243_MOESM1_ESM.xlsx-TableS4_Hubs-Gene_Symbol

Paper: PMC5282641
